Gene lists read by software from the paper's tables and supplementary files (Rummagene). Names were converted to human gene symbols, whatever the organism studied; row order is not kept.

Genes (7): CYB5A, YBX1, UROD, FKBP11, ASS1, HBB, CPS1
Column: ott-14-1007.nxml--Gene_Symbol
Caption: If a protein is differentially expressed in G1 compared with both G**2**  Statistical Information on the Differentially Expressed ProteinsASS1CPS1URODHBBCYB5AYBX1FKBP11

Paper: PMC7886252
